Paper: PMC12367834
Gene lists read by software from the paper's tables and supplementary files (Rummagene). Names were converted to human gene symbols, whatever the organism studied; row order is not kept.

Column: 12035_2025_Article_5002.nxml-Table_1-Gene
Genes (9): GAPDH NEFH TUBB3 DBN1 NEFM NTNG1 MAP2 NTN1 NEFL
